Paper: PMC3327663
Gene lists read by software from the paper's tables and supplementary files (Rummagene). Names were converted to human gene symbols, whatever the organism studied; row order is not kept.

Column: pone.0035590.s004.pdf-0-Control_gene
Caption: using SYBR GREEN I (BioWhittaker Molecular Applications) and the specific primers for each gene (**Table S3**)  Primer sequences used in this study. (PDF)  Click here for additional data file
Genes (14): PDK1, TRO, DDX43, EXOSC9, ERGIC3, GPR68, LAMB1, CTDSPL, EPRS1, RNF126, MIEF1, ABTB2, PBRM1, SLC2A1

Column: pone.0035590.s003.pdf-0-Luc_control
Caption: The shRNA sequences used in this study are listed in **Table S2**  shRNA sequences used in this study. (PDF)  Click here for additional data file
Genes (13): GPR68, ABTB2, LAMB1, CTDSPL, DDX43, TRO, ERGIC3, MIEF1, PBRM1, EPRS1, BCL2L1, RNF126, EXOSC9
